Paper: PMC6646914
Gene lists read by software from the paper's tables and supplementary files (Rummagene). Names were converted to human gene symbols, whatever the organism studied; row order is not kept.

Column: MNFR-62-na.nxml--Gene_name
Caption: CON and PR group (Figure 4C). More details of DEPs were listed in Table **2**  Changed metabolism pathways and relevant differentially expressed proteins in the jejunal mucosa of growing pigsa in response to moderate protein restrictionCOL6A3ATP1B1ATP1A1DPP4CPA1COL6A1XPNPEP2CPOCOL1A2COL14A1SLC3A2SLC5A1AMY2TFF2SLC5A4LCTSDHCSDHAMDH2IDH2IDH3GSDHDSUCLG1COX1UCR6ATP8NDUFB7NADH3COX4I1NDUFAB1LOC100620271NDUFS7UQCRFS1ATP6V1DATP5LMGST1GSRGPX2ANPEPGSTA2GSTM2GSSFABP6FABP5GK5APOC3CYB5AACSL5FABP1CPT2CYB5B
Genes (47): SLC5A4, LCT, TFF2, CPO, COL1A2, GPX2, COL14A1, COL6A3, COX4I1, SUCLG1, ANPEP, SDHD, ATP6V1D, GSTA2, MT-ATP8, GSR, ACSL5, NDUFAB1, NDUFS7, APOC3, MGST1, XPNPEP2, CPA1, FABP5, NDUFB7, CYB5B, FABP1, GSTM2, CYB5A, SLC3A2, MDH2, ATP1B1, GK5, ATP5MG, GSS, SDHA, COL6A1, IDH3G, UQCRFS1, FABP6, SDHC, MT-CO1, DPP4, CPT2, SLC5A1, IDH2, ATP1A1
